Paper: PMC3495657
Gene lists read by software from the paper's tables and supplementary files (Rummagene). Names were converted to human gene symbols, whatever the organism studied; row order is not kept.

Column: 1471-2164-13-399.pdf-2-Gene
Genes (10): APP, AQP4, CD3G, CPPED1, GNLY, GOLGA4, LAPTM4B, MPP7, NELL2, SRSF3

Column: 1471-2164-13-399.pdf-4-Unnamed_3
Genes (30): ACOX3, ANP32A, ARPC3, ATP8B2, BTG2, CCN1, CDKN1B, CLEC7A, EIF5, FGB, FOS, GPC3, GZMB, LAPTM4A, MAT2A, MGMT, MRPL39, NES, NID1, NOP10, P4HA1, SLC16A1, SLC30A1, SLC44A1, SUMF1, TRD, UBE2E1, VCL, WDR33, ZNF428

Column: 1471-2164-13-399.nxml--Preclinical_stage
Caption: the control and scrapie preclinical groups that were equal to or greater than a **2**  Identified genes with known GO terms with a P ≤ 0.05 and ≥ 2-fold [e-mail removed]*MAT2AMGMTNESSLC16A1SLC30A1SLC44A1UBE2E1VCLWDR33LOC618584ZNF4284.00E-025.60E-02
Genes (22): ARPC3, ATP8B2, CDKN1B, CLEC7A, FOS, GZMB, LAPTM4A, MAT2A, MGMT, MRPL39, NES, NOP10, P4HA1, SLC16A1, SLC30A1, SLC44A1, SUMF1, TRD, UBE2E1, VCL, WDR33, ZNF428
